Paper: PMC11899820
Source: Rummagene, which extracts columns of genes from supplementary tables. Genes are given as human symbols even where the study used another organism, and not in the table's order.

Column: ijms-26-02002.nxml-Table_A1-Antigen
Genes (7): CD4, CD48, CD5, CD7, CD8A, CD99, PTPRC

Column: ijms-26-02002.nxml-Table_2-Antigen
Genes (7): CD2, CD34, CD4, CD5, CD7, CD8A, NCAM1

Column: ijms-26-02002.nxml-Table_3-Antigen
Genes (9): CD2, CD4, CD48, CD5, CD7, CD8A, CD99, NCAM1, PTPRC
